Paper: PMC5992136
Source: Rummagene, which extracts columns of genes from supplementary tables. Genes are given as human symbols even where the study used another organism, and not in the table's order.

Column: 41419_2018_706_MOESM4_ESM.docx-0-Gene
Caption: calculated using the 2-ΔΔCT method. The sequences of the primers were shown in Table S**1**  Table S1
Genes (6): ALG1, ALG2, ALG3, ALG5, ALG6, DPAGT1
